Gene lists read by software from the paper's tables and supplementary files (Rummagene). Names were converted to human gene symbols, whatever the organism studied; row order is not kept.

Genes (7): ABCC9, AQP4, ESM1, FLYWCH2, HP, KCNJ8, LCN2
Column: srep07235.nxml--Gene_Symbol
Caption: were related to the characteristics of hypoxic tumors, as reported previously5131415161718. As summarized in **Table 3**  Top 13 genes upregulated in hypoxic tumors compared with normoxic tumorsLCN2KCNJ8SERPINA1bHPC130026I21RikAQP4HBA-a1/HBA-a2IGK-v28/IGKc/IGKj1/IGKv4-53/IGKv6-23/IGKv8-30ESM1FLYWCH2D1BWG0212EClCA1ABCC9

Paper: PMC4252902
